Paper: PMC7351313
Source: Rummagene, which extracts columns of genes from supplementary tables. Genes are given as human symbols even where the study used another organism, and not in the table's order.

Column: NIHMS1602824-supplement-Supplemental_Table_1.xlsx-Sheet1-Unnamed_2
Caption: > G (p.N44S) (Figures 1A–1C). Heterozygous variants in six other genes were also reported (**Table S1**)
Genes (7): ABAT, LARS1, LIPT1, NUBPL, PPT1, TRAPPC9, TREX1
